Source: Rummagene, which extracts columns of genes from supplementary tables. Genes are given as human symbols even where the study used another organism, and not in the table's order.

Genes (121): TNFSF8, PPRC1, RUSF1, A1CF, XYLT1, USP7, SLC16A12, ATP10A, MAN1A1, KPNA5, HS3ST4, ANKRD30B, PLCE1, ACSM6, NLRP8, RBFOX1, TMEM245, ZNF528, CEP192, COL13A1, CDH23, MACROD2, TRDN, PARD3, ATAD1, UTRN, LGALS13, DEFB112, SEC23IP, SHC3, ZNF568, ZNF649, CNNM1, OR10W1, ROS1, NINL, SUPT5H, TMEM132C, NEDD4L, ZNF420, ZNF83, INCENP, TRIM14, TFAP2B, ADK, GPR63, LRRC4C, GNA14, TRPM3, APBA2, FAM13C, CILK1, SORCS1, ERP44, ZNF415, GRID1, PRUNE2, KIFBP, ENPP3, INA, NXPH1, AHCYL1, ASCC3, INVS, ASTN2, CLEC16A, ROR2, BTRC, KLHL32, RIMBP2, NELL1, PRLHR, ZNF30, SAR1A, POP4, GFRA1, SLIT1, PRCP, LAMA1, CUZD1, PCDH15, VPS13A, NRG3, INPP5A, WNT8B, LILRB3, GNA12, GABBR2, MED29, CTNNA3, DLG2, DYRK1B, STX11, FAM184A, SLC35F1, OCA2, TMEM132D, LAMA2, ZNF536, SMG1, SEH1L, TJP1, KCNK18, EPC1, RAB23, PALM2AKAP2, TCERG1L, ZNF677, ATRNL1, TLE1, DLGAP1, ANKRD1, RAB12, PRKCB, COL28A1, FKTN, SDK1, RNF20, SLC35G4, ARHGAP18, SVIL
Column: pmed.1002174.s021.txt--gene_name
Caption: established the subclonal relationships and phylogenetic trees for patient A1 (Fig 4, S6–S8 Figs, **S10 Table**)  Clonality analysis of A1.The table includes gene names, position, read depth, DNA mutation, and cluster assignment for each mutation in copy number neural positions used for clonality analysis.(TXT)  Click here for additional data file

Genes (223): DGKI, DOCK7, SND1, PGM1, DAB1, PIK3CG, THSD7A, RSBN1, SORT1, PUM1, MET, MTFR2, DEFB131A, NFIA, GTF2H5, PTPRS, PTPRK, CRYGS, NCAPG2, GUCA2A, DNAJB6, FOXP2, ARHGAP29, CDA, NTNG1, DGKG, SOSTDC1, KCND2, CALCR, GNG7, TP63, LRGUK, NPVF, PCSK1, MAP3K5, ZNF212, KIF1B, DOCK4, PTPRN2, SUN3, RNF11, SNX13, ARHGEF10L, HIPK1, LRRC7, CYP2J2, ETV1, DLD, NHLH2, PTPRZ1, FAM133B, AGK, CLSTN2, GPR31, SCAMP1, CSMD2, MASP1, STX7, TMEM244, AMPH, TNFSF9, MAN1C1, MEF2C, PEX5L, MYL10, NMRK2, POLR1F, AK5, PDE1C, ADGRL2, FAM81B, AHCYL2, GPSM2, EPB41L2, BCLAF1, ADGB, HS2ST1, MEST, CACNA1A, SLC44A5, EXOC4, NAMPT, ASAP3, CLDN1, SLC25A24, ABCA4, FHAD1, ADGRG6, AGMO, SLC13A1, MAP7, DYNLT5, NXPH1, ELMO1, ITPRID1, IGSF21, SMARCD3, GRIK3, FBXO30, NRF1, BARHL2, PRDM2, MYOM3, RELN, THEMIS, RPS6KA1, CDCA7L, MAGEF1, MAP3K13, MCF2L2, AADACL3, CREB5, HIVEP2, ADGRB2, CDC14A, SERAC1, BCAR3, CEP43, KCNAB2, VOPP1, ABCB1, ZNF800, AASS, CRYZ, PRDM16, PRKN, NRDC, FAF1, LAMB4, TCF21, CYP3A43, OMA1, LRRIQ3, PTBP2, FZD1, AUTS2, C1orf94, SAMD3, RNF146, CUL1, ATXN7L1, ZBTB40, COL16A1, SNX10, PPP1R9A, DLG1, FGF12, FGGY, TSPAN33, MED23, LHFPL3, SASS6, CALN1, SHPRH, CNTNAP2, CHN2, RAPGEF5, PLAGL1, PDCD2, TMEM207, UBE2U, NASP, MACF1, ECE2, GRB10, ADGRL4, MOSPD3, PDE7B, PTGER3, AGBL4, CLCN6, C1orf174, KDM7A, COL9A2, COL24A1, NEGR1, SKAP2, CROT, SNX9, FAM174A, CPA2, CD53, ZNF716, GRM1, ARFGEF3, ZNF804B, RPS6KA2, ERI3, GPR85, SYT6, AVL9, HDAC9, RBM15, DNAH11, LHX8, LEPR, ZSCAN20, COL28A1, ST6GALNAC3, COXFA4, SRPK2, POU6F2, KIF25, ATG10, GIMAP2, EYA4, EIF3B, DPYD, WNT2, NPTX2, MRPS17, NPSR1, ABCA13, PAX7, REPS1, UBXN7, ARB2A, ASB4, EZR, TSPAN12, TARP, MKLN1, DLGAP3
Column: pmed.1002174.s022.txt--gene_name
Caption: 4, S6–S8 Figs, S10 Table and patient A7 (Fig 5, S9 and S10 Figs, **S11 Table**)  Clonality analysis of A7.The table includes gene names, position, read depth, DNA mutation, and cluster assignment for each mutation in copy number neutral positions used for clonality analysis.(TXT)  Click here for additional data file

Genes (56): FCRL1, ZCCHC17, CCDC24, TARBP1, MYSM1, ADGRL2, RNPS1, HS3ST4, MBNL2, KIF1B, GUCY2D, ZNF420, F8, SLC6A12, LSAMP, PTCHD4, TRMT1, HYAL3, PPP4R3C, LRRC7, PMP22, AASDHPPT, GART, PSEN1, ROBO2, LRP4, RGS3, FANCF, KIAA1210, KIFBP, ROS1, CLHC1, NEB, ZNF674, SYP, EDNRB, NRXN3, PANX3, PHLDB3, CHIC2, USP27X, TP53, ZNF341, DDX6, XIRP1, PCDHGA6, TBC1D25, DGKK, MICAL2, DST, TSSK3, SMC6, ZNF528, XDH, CNTN4, PTCHD3
Column: pmed.1002174.s015.xlsx-SuppTable3_A1_Tier1_SNVs-Supplementary_Table_4_Patient_A1_Tier1_SNVs
Caption: 1 indel, and 53 somatic SVs were confirmed across the primary tumor and metastases (**S4**)  Mutational landscape of A1.Variant allele frequencies for variants in both DNA and RNA. RNA samples with less than five reads were considered as having a VAF of 0 for analysis purposes. The RNA VAF is the percent of reads at each loci with the variant in the RNA sequencing identified from the DNA whole genome sequencing.(XLSX)  Click here for additional data file

Genes (116): BCAR3, MYH14, CASC3, TMEM132C, HLTF, DNAH17, ECE2, AKR1C3, SLC12A1, RIPK2, MT-ATP6, ECI2, SCAP, PGCKA1, CENPE, SLC25A12, CPNE1, PQBP1, ZFHX4, EYA4, REDIC1, TTN, KMT2C, HTR1E, USF3, QDPR, ITGA5, MYOM3, DIP2B, TP53, TNK2, SNRNP48, GEN1, KCTD19, CFAP100, ZNF831, TPRN, AKT3, DHRS9, KLF12, CERKL, MT-CO2, ADGRB2, RTEL1, TMCC2, PRUNE2, AQR, CNOT12, RSBN1, PTH1R, RAD52, RNF157, FAM133B, ATP12A, SH3PXD2A, SHLD2, NQO2, ETFDH, IKBKB, DUSP4, CACNA1A, FBXW10, RTP5, RGL1, COL28A1, NTM, GLRA2, GPD1L, LAMA5, UACA, BGLAP, CNGA1, KIF14, ICE2, MBP, TARS1, PXDNL, MZF1, SLC9A8, TIMP3, LYVE1, XRN1, DDRGK1, GUCY2C, MDN1, HIBCH, CCDC159, SEPTIN4, DOCK6, ATOSB, SEMG1, NLRC3, ACOT2, ZKSCAN8, PLEK, HELZ2, PFAS, NUP155, PRKCI, CLASP2, FKBPL, UNC13D, DPP7, KALRN, TYW2, ERC1, RUNX1T1, ADAMTSL1, KCNA4, AKAP12, ARHGEF10L, CHD3, RP1, FSD1, SRCIN1, WDR97
Column: pmed.1002174.s018.xlsx-SuppTable6_A7_Tier1_SNVs-Supplementary_Table_7_A7_Tier_1_SNVs
Caption: 47 indels, and 40 SVs confirmed in the primary tumor and five metastatic samples (**S7**)  Mutation landscape of A7.Variant allele frequencies for the mutation in both DNA and RNA for each gene. RNA samples with less than five reads were considered as having a VAF of 0 for analysis purposes. The RNA VAF is the percent of reads at each loci with the variant in the RNA sequencing identified from the DNA whole genome sequencing.(XLSX)  Click here for additional data file

Paper: PMC5140046
